Paper: PMC6153355
Source: Rummagene, which extracts columns of genes from supplementary tables. Genes are given as human symbols even where the study used another organism, and not in the table's order.

Column: main.nxml--Gene_symbols
Caption: their levels of expression from BaP exposure (p < 0.05) (Table 5 in [1]). **Table 2**  Partial list of the characterization of gene expression profiling of RNA-data. Identified transcripts are involved with electron transport/ATP synthesis, DNA methylation, growth and development, cell cycle machinery and apoptotic signalsHGNC symbolElectron transport/ATP synthesisACLYATP6V1E1AATAD2PSMD1ABCE1ABCA3CFTRLIG1NKAIN1TAP2AGTPBP1OPLAHATP6V1C1ATP5IATP7ASolute carrier familiesSLC22A7SLC13A1SLC34A2SLCO2A1DNA methylationMETTL21AHNMTHMGCS1TRMT11METTL18TET3METTL5DPY30TRMT44Growth and developmentIGFBP3RXFP4IGF2IGFBP7IGF2RTHRBTHRSPCell cycle machineryCADM1CEP152CEP57CEP135TACSTD2NCAM1CEBPWCHL1CENPFNDC80GOS2CyclinCDKL5CCNG1NUCKS1MRRFCDK6CCNICCNT2CCNG2CCNB2CNNM1CDK1CCNB3Mitotic spindle dynamicsMZT2BCDK2NUSAP1BUB1PLK1Apoptotic signalsVWA11ID4TBRG4TIGARRABGAP1RAB6CRAB4B-EGLN2DDIT3RASGEF1BRASL11ARAB29DDIT4LOthersKRT4ASTLRN7SKP275BPIFCITI1HPENKPGLYRP2DIO2LECT2APOA1APOHNCOA7
Genes (7): GADD45A, TET3, RPL8, DDIT4, FASN, CYP1B1, IGF2

Column: main.nxml--Unnamed_0
Genes (80): BPIFC, PLK1, PENK, HNMT, NKAIN1, ABCE1, RABGAP1, METTL5, TACSTD2, RASGEF1B, CDK2, CFTR, TAP2, CCNG2, CADM1, CDK1, ATP5ME, SLC13A1, CEP57, MRRF, PGLYRP2, NUSAP1, AGTPBP1, MZT2B, ABCA3, DDIT3, SLC34A2, APOH, KRT4, FASTKD4, ID4, OPLAH, NCAM1, RXFP4, CEP152, DPY30, METTL21A, ACLY, CNNM1, IGF2R, BUB1, CCNB3, IGFBP7, TIGAR, CDK6, ATAD2, LECT2, CENPF, METTL18, CCNI, ATP6V1C1, RASL11A, CDKL5, CEP135, RAB29, TRMT11, THRSP, LIG1, DDIT4L, APOA1, PSMD1, NDC80, DIO2, RAB6C, SLC22A7, HMGCS1, SLCO2A1, CHL1, TET3, ATP7A, NUCKS1, IGFBP3, CCNB2, THRB, CCNG1, ASTL, NCOA7, CCNT2, TRMT44, IGF2

Column: mmc2.xlsx-SI-Table-1-Unnamed_1
Caption: Supplementary material
Genes (1247): IRF9, DDIT4, PTGR1, GJA10, TRIOBP, CADM1, ETV5, TOM1L2, RPS19, IQCJ-SCHIP1, PINX1, INCENP, COMTD1, CRAT, TDRD15, WDR55, FOXRED2, SFXN5, ZFAND5, SEC16B, FBXO25, FANCI, VDR, CLCN6, EHD3, RSAD2, ACAA1, ZNF385C, GYS1, PLXNA4, ALDH8A1, GLDC, RNF19A, IMPDH1, NPM3, SMTNL2, TPP2, USF2, SLC13A2, RXRG, SOX4, FA2H, WBP4, SCD, MYOM3, FAM174B, AMY2B, TTC27, NKRF, PRIMPOL, INSC, ALDH9A1, COQ8A, CENPS-CORT, TRAF3IP3, PSMB9, MRRF, VMO1, STX3, PARP9, TLR9, HLTF, RABGAP1, ABCA3, PERP, DLL4, SLC34A2, VASN, POLM, XYLT1, MAP4K4, CAMTA1, RAPGEF1, GZMA, WIZ, SPINT2, PLD4, FAM78A, ZDHHC4, SLC4A1, CAMK4, NDUFAF7, KRT34, DCP1A, ROBO3, AGXT, CD22, TAP2, FGFR1, PKLR, EIF3H, RAPGEF5, GPD1, DCAF5, IFI44L, IRS2, NCOA7, STX11, NPR1, POLK, CTRC, MAPK12, ATG2A, MAPRE2, SLC25A26, PPP2R5D, SND1, MB, FLOT1, VARS1, RPL22, SRGAP2, FOXA3, CYP2R1, TLR5, DGAT2, ZMIZ1, SPP2, PIEZO2, PRPF4, ACSS2, LTA4H, CHRDL2, XPNPEP2, NCOR1, ISOC2, RXFP4, SLC43A2, DENND11, THYN1, RPL7, CYP2C18, RPS14, OSTC, TACR3, GALT, ALDH7A1, TCN2, SCMH1, PPP1R13B, MRPL14, TARS3, APCS, HSD17B8, MZT2B, METAP2, CLEC19A, LTBP1, NAT2, FNDC1, EML1, SLC22A7, ELOVL1, SLC25A24, LPIN1, XRCC6, EXOSC6, IER5L, OSMR, PHC2, JUND, SLC13A1, AIG1, SDHB, CD247, TOR1AIP1, CLIP2, GRB10, CKS1B, MFSD2A, MKRN2OS, BPIFC, MOV10, SLC1A3, AMOTL2, LARP4, HERC5, SLC17A9, SLC41A1, SNRPB, SLC25A30, RPL26, LPAR3, IKZF3, SATB1, NR0B2, CNST, DR1, STC2, PNPO, DMTN, TIGAR, PLIN2, SRD5A1, NUSAP1, LFNG, CMKLR1, CTNND1, STIM2, TMCC1, ERCC6L2, MORN3, CPNE3, CFTR, TBCEL, RASGEF1B, PMP22, TECPR1, TMEM82, SNX14, B4GALNT2, MTMR4, USP32, DIO2, GNAO1, PHLPP1, KIAA1217, GRAMD2B, ICE1, DHX58, IFI6, DPY30, HSCB, FOXK2, ITIH1, ANO5, CSK, ASS1, PDZD2, ABCG2, ARHGEF15, ZHX3, GFRA1, TMEM208, IGFBP7, BFAR, DHX8, SELENOO, CLK2, HNMT, KIF21A, USP18, DCLRE1C, GCGR, MMP2, KLF9, PNPLA2, CLU, SIGLEC10, YWHAG, PDP2, MMP12, ARHGEF10, DENND4A, ZNF207, EFL1, HLA-DRB1, ABHD14A-ACY1, CNNM1, SLC22A1, CD44, RASL11A, NENF, MAP7D3, GNAQ, UNC119, CD40, RND1, G6PC1, NR4A1, FAF1, GDF6, UTY, DUSP1, JKAMP, LOXL3, PDLIM1, TSLIG3C, RAPH1, PRC1, TSPAN9, AVPR2, RNF220, GCLC, TTC39C, RGS16, ELL3, IL1B, KIF20B, DOCK9, KLK2, SLC9A1, GP1BB, NUDT17, TYMP, ANXA5, SOCS1, TTLL5, CARTPT, EIF3B, LNX1, CSRNP1, MKNK2, DYNC2LI1, HOOK3, MID1IP1, C7, TMEM106A, RHD, CXCR4, EFNA4, COMMD3, CKAP2, SUSD2, CFD, PITHD1, TFR2, LHFPL1, METTL5, ASB16, OXER1, PKP1, SDC3, ITPR1, CEBPG, MPHOSPH8, ID4, SERPINB3, TFAM, CEP57, SLC35G1, P2RY10, CDK2, EIF6, TUBB1, MAU2, ITIH4, CASP6, RPL3, FDFT1, PLPP2, IGF2, TBX21, KCNQ3, SERPINF2, PANK4, GFI1B, ARHGEF7, MAP7D1, AIMP2, LMBR1L, PHYKPL, HAT1, FKTN, JAG2, PPP1R3B, TYW3, H1-0, HSPA5, ID1, TMX2, IL2RG, ELOVL6, CDA, SZT2, CTTNBP2NL, TIMM10, HACL2, OCEL1, ADO, ARHGEF19, CAPRIN1, DDX21, RIDA, SBF2, ERGIC3, ATMIN, RGS11, CBX4, CORO1C, THOC3, DIABLO, FASTKD4, RPL15, PLA2G12B, KIF23, F2, HEPACAM2, NUDT18, AGPAT5, ABHD5, C1orf116, DESI1, ADRB3, PDCL3, IRAK4, MIDEAS, MTTP, AZIN1, PCGF2, MAT2B, CDK1, RBP2, STAT1, PENK, MAPK4, ZEB2, KPNA2, SOX9, EPHA6, MMP19, MUSTN1, PM20D2, CYP1A2, HSF4, APOA4, LAG3, MCL1, UBE2A, ANK1, HES1, PRTFDC1, SLC2A1, CYP2J2, RPL8, ZBTB16, ORMDL1, ALDOB, NUCKS1, GRWD1, MICALL2, IGF2R, TXNDC8, RSBN1, GNL2, FADS2, HLA-DQA1, SLC10A3, PTBP2, IDH2, RBM20, ADAMTSL1, QARS1, NCF1, FAM20C, SENP7, PLPPR2, PFAS, SNX30, F10, ERN1, CHL1, PEX11G, TREH, RNH1, SERPINA11, YPEL2, TRAK1, SEC14L6, TKT, DUSP23, SLC6A2, TMEM68, SLC35D2, PARP14, ITGA3, GPX1, KEL, PRKCG, RNF180, GORASP1, HECW2, MCM7, RANBP1, C2, IGFBP3, ABCA1, FZD8, ZNFX1, ARL8B, IPCEF1, SERPINC1, RSL24D1, EGLN3, NR1D1, LIPE, PRXL2A, GCK, SPRYD4, PAM, G2E3, VAV2, EPDR1, CHST15, GADD45B, UNC93A, CCT4, NFKB2, ILDR1, SESN3, PHYHD1, ITCH, PFKM, HSD17B12, MC5R, ATG2B, CDK5RAP2, PNO1, ADGRG7, GDE1, ZFAND3, DBP, TMEM45A, FOLH1, C3, TBXAS1, AMPD2, IFT172, SLC22A13, EEF2, PLA2G3, CDKL5, SLC2A8, FAT4, WASHC4, PMM1, CLDN7, INHBC, USP29, MELK, IRF3, UST, KRT6C, IFIT1, MAPKAPK3, TGFBR3L, SEC61A1, PPARA, THRB, POMK, PRKAR2A, WNT5A, MEFV, TRIM71, PRKAG2, HACD3, SLC25A11, TAL1, MPP1, PDK2, YIPF2, FNIP1, FABP7, FBLN2, PPP1R1B, THRSP, YIF1B, C19orf25, FGFRL1, NOP10, UPB1, EEF1B2, TNK1, MRC2, DUSP16, BLTP2, CEP162, NUGGC, ADSS1, UBA52, HELZ2, FETUB, EIF3D, PAQR5, MMP14, SLC25A36, KIDINS220, MASTL, RPS4Y2, SAT2, KLF11, SSH1, NPRL2, DBI, PITPNM3, CYP2W1, LMNB2, BTG3, SLC27A6, LY75, A1CF, NECTIN1, NSL1, WDR89, IDI2, CCNB3, ATAD2, PDE4C, JMJD7, AP1S3, PAX9, RTN4RL1, SMG5, MOSPD3, ANAPC2, FBLN1, THBS1, CXXC5, MAP1S, MTHFR, UBAP2, POMZP3, RNFT2, RPSA, SIDT2, EEF1G, TRAP1, EIF2S2, TNFRSF10C, FGA, OSER1, TBC1D3C, AZI2, CYP1B1, RTP4, FABP3, SHISA9, PNPLA6, AGTPBP1, PROM1, TFCP2, LMF2, C6orf58, WSB1, MYADM, UBL3, PI16, NT5DC4, PGLYRP2, DCTN1, PFKFB1, HSPD1, PPP2R2D, ENTPD1, SLC2A14, CERS2, PDHA2, ZFAND4, TEX261, MKI67, GEMIN6, STT3B, PRELID3B, JARID2, USP2, CSMD3, UMPS, LHFPL5, DHRS12, CFLAR, NGDN, MMP15, PSMD1, RAB29, NHLRC3, RDH10, RNF111, WEE2, NTMT1, BTF3, SYNRG, OAF, LGALS1, BNIP3, UCP1, RPL17, NAP1L1, NCAPD2, KLF6, BCOR, FXR2, SLCO2A1, ALG13, BLTP3A, PMEL, ARF5, SERPING1, KCTD6, LRRC39, FST, EIF3I, GABRR3, TTK, LRP2, FGG, DAB2, SYPL2, KIT, AHSG, ECT2, MNT, BLVRB, ACY3, RPS12, RIPOR3, SLC9A7, EAF2, MED19, PITPNC1, KCNJ15, CACNA1D, DLG4, DENND2A, ZNF654, ATP7A, NT5DC2, HHLA2, EFTUD2, TSPAN17, ANK3, LTBP4, KIFC1, IQGAP3, GPR174, HSP90AB1, TEF, KATNIP, AK5, FHOD3, H6PD, CALM2, TCP11X2, CPN1, SMOC1, NRXN3, EIF3G, MAFB, SLC6A6, PRKCZ, NAALADL1, MOV10L1, RACK1, COL12A1, SHANK3, GNE, TPT1, PIGG, TOR3A, PTPN6, NEDD4L, KDM5B, SERHL2, DAB2IP, RGPD6, ADAMTS1, ANO6, FZD3, JMY, FOSB, KLHL11, LONRF3, GLI2, TFRC, F13B, ZCCHC2, GNB5, SLC12A5, LRRC47, ZBTB21, ABHD12B, PTDSS1, SLC2A12, FAM110C, ACSF2, EIF4EBP1, EIF3E, PER2, METTL18, DNAJB1, ANXA6, SAMM50, CDK6, TSC1, RARS1, PPP1R3G, SLC20A1, SLC13A5, LDAF1, NT5E, RAI14, PDE2A, ITGA5, THBS2, TFPI, STYK1, REV3L, INHBA, TXNDC5, APOH, ZNF292, TRADD, GPC1, P4HB, APOE, POLE4, KIF20A, ZNF607, IPO7, TCF7L2, ACSL4, CPE, SPSB4, CEP135, PLEKHG3, CFB, SLC43A1, USP4, FZD2, ACACA, SURF2, MYO7B, ANGPTL3, ARL6, CCNG2, STARD10, PTK2B, FGD5, NT5C2, SOCS3, NUMA1, HMGXB4, WDCP, PLCH1, DPP7, NDC80, RPL6, MBL2, ALLC, RANBP10, GSAP, ZC3HAV1, TMEM245, RGR, SH3TC1, SLC25A37, NAGPA, LIMD1, AK2, SYNE1, DNAJC28, MDH1B, TET3, ZRANB1, NEIL1, TUFT1, HPGD, PIK3CD, CREB3, THSD7B, APOB, ATP6V1A, NLRX1, SLC39A7, MAF, CYP7B1, NPAT, NOCT, SCUBE2, PLXNB3, HPF1, SPAG1, TSG101, ALAS2, SRSF2, RRBP1, SGF29, NXPE3, ME1, ELK3, PRKAG1, FAM13A, SLC38A2, NCCRP1, SSX2IP, BHLHE40, FBXO41, KMT5C, GART, GTF3C3, GBA2, KRCC1, SURF6, CBX7, TNNT2, SLC25A12, VPS13A, CST2, GALNT13, FAR1, HK1, POGZ, NCAM1, RAB6C, NXT1, SPOCK3, ZNF644, BUB1, MAPK15, P3H1, SDR42E1, RALB, FNBP1L, ARFGEF3, TOP2A, AIMP1, RPL7A, FAXDC2, PRTN3, CENPF, COL11A2, AMFR, RNF213, IDUA, CDH4, TBC1D25, HSD3B7, CHAC2, SLC25A45, ADD2, MTMR3, NPC1, INKA1, PCYT1B, RETSAT, DAB1, RIMS1, APP, C8B, TACC3, SLC3A2, PPP1R9B, GALNT14, CKMT1A, AMACR, EEF2K, CCN1, PRSS3, CYP24A1, PNP, PDIA6, SLC16A6, PACSIN3, MANF, ENTPD5, COG5, PLPP1, XRCC1, ENDOU, FASN, JMJD6, GSTA1, RNF182, PLSCR2, USP36, METTL21A, WDSUB1, HCN3, MYO15A, TJP3, RBP7, SQLE, MYO1D, CAPN15, ACAP3, IGSF8, LETM1, SAMD1, VTN, MIA, MOSPD1, ZNF395, BAZ2B, NKAIN1, SREBF1, KCNK1, NLRC3, RPS3, DCAF11, DDIT4L, CCT6A, HIF1AN, SBK3, TRMT44, ANLN, RPL28, LDLR, EEIG1, LAMP2, CCT7, OPLAH, RDH11, YIF1A, CCNB2, EPOR, CCNG1, ATP6V1C1, SPON1, CCNT2, HIGD1A, MDH1, PCGF3, NELFB, PSMB6, CASP8, PWWP2A, RPL13, SLC27A5, PLEKHH3, RBM15B, PIM1, ZNF197, LPL, MFAP4, SOWAHD, RCSD1, MBD3L2, USP33, ZFPM1, DHCR7, FRMPD1, KDM7A, CELA1, ABCE1, RHOT2, TIMP2, CNPY1, CMPK2, PAPLN, C1QL4, TAPBPL, ITGA2B, AP1M1, BLVRA, STIL, FMNL2, TAGAP, DDIT3, SLC29A2, FAM131B, CLOCK, MAT2A, EIF2S1, COG2, VWA5A, MAPKAPK5, DCTN6, TDP2, KLHL24, NACA, AQP4, CEBPB, MAP3K4, ITGAM, HPS3, HAGHL, TACSTD2, EGFR, SPEN, ZNF512B, ETNPPL, PCDH12, LIPA, CAPNS2, EIF2S3, NTF3, GTPBP4, CTRB2, PTPRS, LARP7, ETNK1, CIPC, TKTL1, UAP1L1, NEK1, RBMS3, OGA, BMPR1A, AKR1D1, UGP2, DTD2, FLRT3, ARHGAP11A, BTBD6, SH2D3C, FABP4, PA2G4, ASTL, DGLUCY, RPS8, BAIAP2, BCO2, EIF4EBP3, AAMDC, MPZL1, SIL1, PRPSAP1, SLC67A1, JAK2, AGFG1, ACO2, PTPRN, TSPAN8, WSB2, SRPK1, SLC22A15, PCDH1, LIG1, LRP4, ATF3, CCS, FCSK, SH2D1A, ACVR1B, CDC42EP2, FLAD1, SPTB, SLC31A1, ZNF185, STRA6, BHLHE41, JUN, TMEM63B, NSA2, MBOAT2, KIF11, PLK1, CERS4, VEGFC, DVL3, SLC43A3, ACLY, PFKFB4, MRPL36, KIAA1549L, OSBPL1A, CCDC134, ARRDC3, SPIRE1, TPX2, H1-1, ELOVL5, IFI27L1, FBLN5, ASPA, RPS2, ENKD1, FCGRT, HELLS, CSTB, CYP26B1, MYSM1, MYLIP, ELL, BRSK2, NAGK, CCDC86, PTDSS2, PGAM1, MYO16, XRN1, LMNA, NUDC, PIM2, PRKAG3, ALDH1L2, SBNO1, BAIAP2L1, PTPN22, CACNA2D3, RPL12, SLC22A5, INPP5D, SERBP1, FAM114A1, DEAF1, RPS7, CAPN8, PCDH18, SLC24A3, HBB, SRSF12, PHAF1, APOA1, CCNI, RPLP0, CA3, CACNA1B, HMGCS1, SASS6, EPO, LECT2, AACS, TRMT11, PLEKHM2, DNPEP, EIF2A, NUPR1, VARS2, ANTXR2, KLF1, AKR1A1, NTAN1, ACAT1, CEP152, PRF1, GATA2, PDE7A, SIRT5, NPL, CPA3, PER1, HJV, KCNG3, ARRDC2, SLC39A1, DUSP8, SGSM1, UHRF2, BMP2K, BMPR2, NSDHL, ADAMTS20, LRRC15, ATP5ME, LRRC59, CHMP2B, MFSD12, NMRK2, PDS5B, HPX, MISO1, CTBP1, AQP10, ANGPT4, SLC47A1, ANO4, CBR3

Column: mmc2.xlsx-SI-Table-1-Unnamed_4
Caption: Supplementary material
Genes (1240): MAPK15, PDK2, CACNA1D, CHL1, RAI14, RAPH1, RNF19A, SBNO1, CAPNS2, HSD3B7, DCP1A, BNIP3, CCNG1, MMP15, RHD, P3H1, NECTIN1, NCF1, ALDH9A1, PLXNB3, EIF2A, BMPR1A, PTDSS2, WDSUB1, LMF2, CLEC19A, SAMD1, G6PC1, ACO2, SGSM1, NT5E, AAMDC, NT5DC4, PRIMPOL, TRMT44, TRAK1, GBA2, CFB, HJV, RPS12, CEBPB, CKAP2, RPS7, NENF, ABCG2, TOR3A, EFL1, PPP1R3B, SLC6A2, ID4, NEK1, SLC13A1, NTMT1, CCS, CARTPT, ALG13, PMP22, MB, ASTL, WSB1, KMT5C, TNNT2, MFAP4, NKRF, DUSP23, TTC39C, TMEM63B, VEGFC, CLDN7, NPAT, FHOD3, NLRC3, TMCC1, C1QL4, SLC22A7, ARRDC3, NR1D1, GART, ACAA1, NTAN1, PRPF4, NEIL1, SYNE1, DEAF1, ISOC2, MFSD2A, GALNT14, CLOCK, OXER1, MKI67, ZBTB21, BUB1, CCNI, SIDT2, INPP5D, BFAR, TRIOBP, PACSIN3, APCS, SAMM50, TRMT11, NUCKS1, RIMS1, METTL18, IRS2, NCOR1, ARRDC2, ANTXR2, GNL2, HSD17B12, HSPD1, SPP2, NCAM1, CST2, CSK, TAP2, PDCL3, JUND, GATA2, CELA1, PKP1, PLSCR2, ZNF644, THOC3, IMPDH1, PRF1, ETNPPL, CBX7, TTLL5, PPP2R5D, JARID2, HELZ2, NUPR1, XPNPEP2, PITPNM3, PINX1, ZNF395, ABHD5, SQLE, ITPR1, PA2G4, POLE4, RGR, SLC25A11, USP29, TPT1, GNB5, NDC80, RPL8, ZNF607, SLC25A12, MTMR3, LTBP1, CKMT1A, XYLT1, FZD2, CHRDL2, NGDN, BRSK2, BHLHE41, GRAMD2B, PI16, AMACR, RSBN1, POGZ, FASTKD4, MTHFR, ANO4, PLPP2, ITGA5, DCTN1, ZNF654, PHLPP1, ARFGEF3, HSPA5, STC2, SFXN5, ABCA1, APOB, CERS4, SLC12A5, LARP4, ZNF207, AIMP2, SLC27A5, IL2RG, ICE1, RSAD2, CDC42EP2, TGFBR3L, FAR1, ZEB2, OCEL1, FGD5, TSPAN8, EEF2, EIF3I, LRRC47, CCT4, LIPA, PCDH12, WDR89, RNH1, ABCE1, TMEM68, TBCEL, RRBP1, PRTFDC1, EIF3G, PCGF2, CEP162, CYP1A2, TSPAN9, FMNL2, LRRC59, COMMD3, LDAF1, SEC16B, CPNE3, PTPRS, COG2, SBF2, RNF111, TEX261, CD22, RANBP10, UBL3, MMP14, FADS2, ATP6V1C1, CTTNBP2NL, INKA1, KIF11, RNFT2, SPAG1, OAF, SLC10A3, SERPINC1, DAB2IP, IFI44L, TMX2, PPP1R1B, RPS19, MRPL36, MBOAT2, ANO5, TXNDC8, PSMB6, PDLIM1, USP36, TFPI, EEIG1, SRD5A1, FZD8, LPIN1, RNF220, NSA2, SRSF2, IFI27L1, FAM78A, ROBO3, CRAT, EEF1B2, PFAS, EIF4EBP3, SRSF12, ARL6, SPSB4, CD40, RND1, TREH, OSBPL1A, ADAMTS1, KRT6C, FA2H, UAP1L1, SDR42E1, TFRC, MPHOSPH8, CFTR, SAT2, POLM, FRMPD1, SLC47A1, OGA, MICALL2, MC5R, ATAD2, NOCT, IGF2R, VAV2, APOA1, HELLS, SHANK3, SYPL2, LMNB2, HPF1, EIF6, DIO2, DCAF11, UHRF2, PRTN3, CDK6, ADD2, LRP2, MAP3K4, MAT2B, SCUBE2, CCNT2, LTBP4, SH2D3C, NLRX1, VWA5A, ELOVL6, STARD10, ERCC6L2, SIRT5, THBS2, NOP10, MYO7B, XRCC1, DNAJC28, DBP, PIEZO2, ADAMTS20, CACNA1B, IGFBP7, ABCA3, TRIM71, SLC9A1, THRSP, FOSB, MOSPD1, ARHGEF19, TMEM208, G2E3, CHMP2B, JAG2, EPDR1, LRRC39, CCNB2, FANCI, THYN1, CSTB, HOOK3, LACC1, SLC24A3, WNT5A, TCF7L2, RBP7, YIPF2, PDZD2, MRPL14, TMEM82, NUGGC, HAGHL, HACD3, NR4A1, LMBR1L, ADGRG7, SNX30, FCGRT, FABP3, MAPK12, GEMIN6, FABP4, MZT2B, HEPACAM2, ANK1, PDE2A, ABHD12B, DENND11, KIF20A, ACSL4, NT5C2, SLC2A14, CAPN8, ARL8B, PWWP2A, YIF1A, PRKCZ, ETNK1, NPL, MAPKAPK5, SIGLEC10, SREBF1, HECW2, ARHGEF10, ENTPD5, PPP1R9B, TYMP, KIT, GNE, RAPGEF1, RTP4, HSP90AB1, DLG4, FGFRL1, MRRF, SOWAHD, MEFV, ZNF185, STIM2, CNNM1, PER2, NMRK2, EAF2, BCO2, ADO, NT5DC2, METTL21A, CACNA2D3, GSTA1, PENK, GPX1, AGPAT5, CTBP1, AMFR, ACAP3, ENKD1, C8B, CYP2J2, PRSS3, DNAJB1, CMPK2, AMY2B, LDLR, SESN3, WASHC4, PCGF3, AP1S3, HNMT, FCSK, RPLP0, ORMDL1, NPRL2, TNS4, RPL22, OSTC, LOXL3, RPL28, ECT2, CDK5RAP2, MAFB, TAPBPL, MANF, PGLYRP2, XRCC6, MCL1, USP2, EIF2S2, UBAP2, SPINT2, EIF4EBP1, LGALS1, AZIN1, RAB29, ASB16, P2RY10, OPLAH, KIF21A, HPS3, SERPINA11, RNF180, KLF6, TECPR1, ETV5, DHX8, STIL, CPN1, SSH1, HHLA2, PIM2, SERBP1, NCCRP1, PHYKPL, LFNG, EFNA4, KCNG3, DENND2A, PAM, CASP6, AGXT, PPP1R3G, ADAMTSL1, SURF6, TUBB1, UNC119, GADD45B, SPIRE1, SLCO2A1, CBX4, RGS11, MORN3, ELOVL5, C19orf25, MOV10, REV3L, UBA52, RALB, ANK3, ZNF292, VMO1, C1orf116, USP4, FOXRED2, PTPRN, KLF9, GPD1, SLC9A7, PDIA6, KLHL24, SLC2A1, LIPE, KPNA2, TLR9, HK1, IGSF8, SLC27A6, GJA10, AGFG1, UMPS, PLPP1, ZFAND3, P4HB, EIF2S1, CLCN6, JKAMP, WEE2, MDH1, ZNF512B, RPS8, ILDR1, LY75, KLHL11, CALM2, KCTD6, GPC1, NUDT17, FGFR1, PLA2G3, SSX2IP, BMP2K, CTNND1, RETSAT, EHD3, KCNQ3, PDHA2, SLC22A13, SPRYD4, JMJD7, LRRC15, CCDC86, EIF3B, RPS2, TJP3, LIMD1, TAL1, JAK2, HACL2, PPARA, CYP2W1, EXOSC6, DUSP1, CLK2, RAPGEF5, VPS13A, MTTP, TAGAP, ANGPTL3, ADRB3, FST, FOXA3, C3, FKTN, SEC14L6, MAPRE2, RPL6, ARHGEF7, RNF213, ATMIN, BMPR2, MOV10L1, SENP7, AIG1, MAPKAPK3, SURF2, DCTN6, PHYHD1, PNPLA6, RASGEF1B, FBLN1, SATB1, PIK3CD, WBP4, ALAS2, FAT4, CSMD3, NCOA7, SASS6, TBC1D3C, POMK, DCAF5, COMTD1, GTPBP4, WDCP, DLL4, ELL3, SOX9, PRC1, HES1, RABGAP1, BAIAP2L1, CDK1, CDK2, AGTPBP1, F13B, PLA2G12B, PARP9, ZFAND4, RPL13, GRWD1, CPA3, CAPRIN1, TXNDC5, TFR2, DENND4A, TSLIG3C, DESI1, STT3B, PDE4C, SLC25A30, RCSD1, TSC1, RDH10, RPL12, DCLRE1C, NR0B2, CCNG2, SMG5, HIF1AN, SLC17A9, CERS2, SLC20A1, RANBP1, BAZ2B, PGAM1, TCP11X2, CLIP2, SDC3, HLTF, NHLRC3, FAM114A1, CXCR4, IGFBP3, HBB, APP, FBXO25, PSMB9, DR1, RXRG, TEF, RPL15, SDHB, SLC43A3, KLF1, ARHGEF15, FAM131B, LONRF3, KDM7A, CPE, RBMS3, CEBPG, SLC43A2, GFRA1, CFLAR, CYP7B1, TCN2, ELOVL1, TRAF3IP3, FAXDC2, ATP5ME, BTBD6, CCT6A, ANAPC2, FNBP1L, ITIH4, PRKCG, LNX1, C7, PLIN2, KDM5B, DHCR7, SRGAP2, USP18, RGS16, SYNRG, NFKB2, SPTB, SNX14, TTC27, ZCCHC2, CCNB3, CSRNP1, CDA, GDE1, NUMA1, GRB10, EFTUD2, MOSPD3, PDE7A, HSD17B8, BHLHE40, IGF2, WSB2, SLC35D2, NAT2, SERPING1, YWHAG, POLK, TDRD15, TKTL1, ALDH7A1, PFKFB4, COL12A1, H6PD, RPS14, IL1B, BAIAP2, ANXA6, SMTNL2, ATF3, UBE2A, SLC1A3, SEC61A1, SLC34A2, TFCP2, PKLR, HMGXB4, IPCEF1, LARP7, SLC22A1, CCN1, XRN1, ZRANB1, SLC2A8, FOXK2, ZNFX1, AP1M1, KLF11, IQCJ-SCHIP1, THSD7B, HSCB, METAP2, PROM1, ZFAND5, SLC38A2, PDP2, TNFRSF10C, LPL, KRT34, CHST15, LHFPL1, TDP2, DBI, CD44, TPP2, VASN, MID1IP1, SLC25A36, TIMM10, ZDHHC4, HIGD1A, ACSF2, IKZF3, PRXL2A, HAT1, LETM1, ITCH, IDI2, RPL7A, HMGCS1, PTK2B, RDH11, FOLH1, COQ8A, NSDHL, CYP2C18, DPP7, SLC22A5, NPR1, MYO16, FAM174B, MAP1S, FXR2, TIGAR, JMY, NPM3, MIA, STRA6, CIPC, NXT1, CENPF, VARS2, ELK3, MTMR4, BLVRA, TKT, PRKAR2A, RPS4Y2, LECT2, EIF3E, A1CF, TRAP1, RIPOR3, MYADM, MAF, STAT1, AKR1D1, ZHX3, AVPR2, UNC93A, TBXAS1, MIDEAS, TSPAN17, PHAF1, STX11, SLC16A6, CCDC134, RASL11A, GABRR3, NACA, SLC67A1, CYP2R1, PLCH1, MDH1B, KIDINS220, MPP1, RXFP4, TACC3, CDH4, IPO7, HERC5, FAM13A, EPOR, ANXA5, PLD4, WIZ, ANLN, NKAIN1, GCK, PTDSS1, DDX21, TPX2, TIMP2, PCDH1, SPEN, RPL3, UCP1, EIF3H, AK2, ABHD14A-ACY1, SH3TC1, RBP2, FASN, PPP2R2D, PDS5B, EIF3D, EIF2S3, DDIT3, DGLUCY, HSF4, LIG1, ASS1, HPGD, TRADD, KLK2, ANO6, SPON1, GPR174, PTBP2, UPB1, THRB, PAX9, TOR1AIP1, BTG3, NSL1, BLVRB, UST, GNAQ, ACY3, EGFR, MYOM3, MAP7D3, CCT7, PNPLA2, MBL2, LAG3, C2, RPL26, CASP8, FGG, SLC13A5, CNST, TACSTD2, KRCC1, AMOTL2, SLC31A1, ITGA2B, MAU2, ALLC, FAF1, ACSS2, GDF6, SLC29A2, HLA-DQA1, SCMH1, MYO1D, ERN1, DTD2, IQGAP3, APOA4, SGF29, PAQR5, PSMD1, RGPD6, NCAPD2, TBX21, RNF182, NAGPA, BCOR, ITGA3, ACAT1, MFSD12, FLOT1, NAP1L1, ENTPD1, CBR3, CMKLR1, CTRC, CYP1B1, PLEKHM2, INHBA, INSC, TYW3, PHC2, ASPA, H1-1, H1-0, MMP12, NEDD4L, KIFC1, IDUA, CKS1B, MED19, CDKL5, MRC2, DGAT2, DAB1, SLC39A7, ZBTB16, DHX58, PLXNA4, FLAD1, MYLIP, EEF2K, VTN, RSL24D1, GNAO1, TET3, INCENP, PEX11G, LAMP2, TUFT1, FBLN5, IFI6, GALNT13, CYP26B1, RBM15B, CAMK4, ARHGAP11A, PM20D2, FABP7, RPL7, HLA-DRB1, PRKAG2, SOCS3, ATP7A, KCNJ15, SLC22A15, JUN, SRPK1, SIL1, GFI1B, SPOCK3, PTPN22, CREB3, BTF3, FETUB, SLC39A1, UGP2, PCDH18, FAM110C, HPX, MKRN2OS, FLRT3, DAB2, RACK1, AQP10, GYS1, B4GALNT2, AHSG, CEP152, CTRB2, AIMP1, SCD, PFKM, MAPK4, PLEKHG3, GALT, TTK, BPIFC, RARS1, VDR, NUDT18, KCNK1, OSMR, SLC25A26, KIF23, LHFPL5, AMPD2, TMEM245, SZT2, DIABLO, STX3, GCLC, DMTN, BLTP3A, PMEL, ALDH8A1, DPY30, EML1, TACR3, NUSAP1, IFIT1, GRHPR, APOE, MUSTN1, TMEM45A, IFT172, IER5L, SLC25A37, RTN4RL1, NRXN3, TFAM, CFD, EEF1G, DVL3, MMP2, KIAA1549L, PLEKHH3, TNK1, TARS3, YPEL2, FAM20C, PRKAG1, TMEM106A, MCM7, SNRPB, INHBC, CAMTA1, CNPY1, C6orf58, ACVR1B, RIDA, FGA, PARP14, KEL, GTF3C3, ENDOU, SLC13A2, GORASP1, PLPPR2, PNO1, PRPSAP1, ZNF385C, CA3, NTF3, GLDC, RBM20, THBS1, ZNF197, AZI2, MASTL, MAT2A, PAPLN, MBD3L2, ALDOB, PFKFB1, USP33, ARF5, UTY, PTGR1, SLC41A1, BLTP2, COL11A2, MAP4K4, APOH, RAB6C, SLC25A24, ATG2B, USF2, RPSA, F2, SERPINB3, MAP7D1, ZMIZ1, FNDC1, MYSM1, USP32, PITPNC1, MYO15A, IRF3, PMM1, PNP, GLI2, DUSP16, RHOT2, KIAA1217, PRELID3B, HCN3, DNPEP, POMZP3, PLK1, CXXC5, GP1BB, AACS, GSAP, MKNK2, EPHA6, YIF1B, DUSP8, PERP, STYK1, SLC43A1, SUSD2, CENPS-CORT, ACLY, ALDH1L2, GCGR, FDFT1, ACACA, RPS3, IDH2, LPAR3, NUDC, MISO1, GZMA, PIGG, KIF20B, CEP135, ZC3HAV1, WDR55, AQP4, MMP19, LTA4H, AK5, PANK4, SERHL2, ERGIC3, SOCS1, PTPN6, METTL5, CEP57, NDUFAF7, ADSS1, VARS1, SLC35G1, CAPN15, CORO1C, RPL17, DDIT4, FNIP1, SH2D1A, EGLN3, SLC25A45, TLR5, ID1, SLC4A1, LRP4, EPO, TBC1D25, KATNIP, PER1, OSER1, CLU, NPC1, UGT1A3, CHAC2, SND1, DHRS12, TOM1L2, F10, NXPE3, ATG2A, PPP1R13B, ZFPM1, ME1, IRAK4, CYP24A1, NELFB, SERPINF2, ELL, TOP2A, MELK, PNPO, PITHD1, DYNC2LI1, NAGK, MPZL1, FBLN2, SLC6A6, LMNA, COG5, SMOC1, PRKAG3, MNT, DOCK9, NAALADL1, ITGAM, SLC2A12, TSG101, CADM1, IRF9, CD247, ANGPT4, DDIT4L, SLC3A2, SHISA9, JMJD6
